Paper: PMC5124961
Gene lists read by software from the paper's tables and supplementary files (Rummagene). Names were converted to human gene symbols, whatever the organism studied; row order is not kept.

Column: srep37487-s5.xls-Sheet1-Unnamed_1
Caption: Supplementary Table S5
Genes (35): ACACA, ACADL, ACADSB, ACLY, ACOX1, ALDOA, CAT, CS, DLD, DLST, FASN, FBP1, FH, G6PD, GAPDH, GPI, HADH, HCCS, KLK15, LXN, MCAT, MDH2, MSMB, OGDH, PANK1, PDC, PDP1, PGD, PGLS, PHKA2, PPCS, RPE, RPIA, TKT, TPI1
